Paper: PMC12097858
Source: Rummagene, which extracts columns of genes from supplementary tables. Genes are given as human symbols even where the study used another organism, and not in the table's order.

Column: ANU2025-9923321.nxml-Table_3-Unnamed_0; ANU2025-9923321.nxml-Table_4-Diets; ANU2025-9923321.nxml-Table_5-Diets; ANU2025-9923321.nxml-Table_6-Diets
Genes (5): BAG6, C6orf47, CLIC1, GPANK1, PRB3
